Paper: PMC3735034
Gene lists read by software from the paper's tables and supplementary files (Rummagene). Names were converted to human gene symbols, whatever the organism studied; row order is not kept.

Column: tacg-6-025.nxml--GENE
Caption: and DLG5;11 IL23R and ATG16L14 have also been identified as CD susceptibility genes (see **Table 1**)  Most clinically relevant and GWAS replicated CD genesNOD2/CARD 15TLR4IL23ROCTN1ATG16L1IRGMDLG5LRRk2IBD5PTPN22IL 10RTNF alpha
Genes (7): IRGM SLC22A4 ATG16L1 PTPN22 TLR4 DLG5 IL23R
